Source: Rummagene, which extracts columns of genes from supplementary tables. Genes are given as human symbols even where the study used another organism, and not in the table's order.

Genes (11): CTBP2, HERC2, HLA-DQA2, LILRA6, OR8U1, PABPC1, PCSK1, PDE4DIP, PRSS3, RBMXL1, ZXDB
Column: BJD-186-997-s008.xlsx-oncoDriver-Unnamed_2

Genes (18): ACOT13, CBX3, CLCNKB, CNTNAP3B, COL1A1, DDX10, DPP10, FILIP1, KCNIP4, LRRTM4, MALRD1, NBPF15, NRCAM, RABGGTB, SIMC1, SLC2A5, SLC44A5, THSD7B
Column: BJD-186-997-s012.xlsx-Fusion_BP-Unnamed_7
Caption: analysis results for those samples, the prediction coincidence rate reached 84% (Figure 4a, Table **S7**)  Table S7 a The identified fusion genes and their breakpoints information. Table S7b The identified fusion genes and mutation samples in 43 dermatofibrosarcoma protuberans samples  Click here for additional data file

Genes (18): ATP8B1, BTBD7, CCDC102B, CCDC32, CLEC16A, CNTNAP3, DLG2, FAM131C, GALNTL5, HLA-DRB5, MRPL57, NBPF19, PDGFB, PDZRN4, PIGN, RHNO1, SET, SYN3
Column: BJD-186-997-s012.xlsx-Fusion_BP-Unnamed_9

Genes (720): A4GNT, AADAC, AADACL2, ABCC5, ABCE1, ABCF3, ABHD10, ABHD18, ABI3BP, ABTB1, ACAD11, ACAD9, ACKR4, ACP3, ACTL6A, ACTRT3, ADAD1, ADCY5, ADGRG7, ADH1A, ADH1B, ADH1C, ADH4, ADH5, ADH6, ADH7, ADIPOQ, ADPRH, AFG2A, AGTR1, AHSG, AIMP1, ALCAM, ALDH1L1, ALG1L2, ALG3, ALPK1, AMOTL2, ANAPC10, ANAPC13, ANK2, ANKRD50, ANKUB1, ANTXR1, ANXA5, AP1AR, AP2M1, ARFIP1, ARGFX, ARHGAP10, ARHGAP31, ARHGAP8, ARHGEF26, ARHGEF38, ARL14, ARLN, ARMC8, ARSJ, ASIC5, ASTE1, ATG3, ATP11B, ATP13A4, ATP13A5, ATP1B3, ATP2C1, ATP6V1A, ATR, B3GALNT1, B3GNT5, B4GALNT2, B4GALT4, BANK1, BBS12, BBS7, BBX, BCHE, BCL6, BDH2, BFSP2, BLTP1, BOC, BTLA, C3orf22, C3orf52, C3orf70, C3orf80, C3orf85, C4orf17, C4orf33, C4orf46, C4orf51, C4orf54, CAMK2D, CAMK2N2, CASP6, CASR, CBLB, CCDC14, CCDC191, CCDC39, CCDC50, CCDC54, CCDC80, CCNA2, CCNL1, CD200, CD200R1, CD200R1L, CD47, CD80, CD86, CD96, CDV3, CENPE, CEP63, CEP70, CEP97, CFAP100, CFAP44, CFAP91, CFAP92, CFI, CHCHD6, CHRD, CHST13, CHST2, CIP2A, CISD2, CLCN2, CLDN1, CLDN11, CLDN16, CLDN18, CLDND1, CLGN, CLRN1, CLSTN2, CMSS1, CNBP, COL25A1, COL6A5, COL6A6, COL8A1, COMMD2, COPB2, COPG1, COX17, CP, CPA3, CPB1, CPNE4, CPOX, CRYGS, CSTA, CTSO, CXXC4, CYP2U1, DAPP1, DBR1, DCBLD2, DCHS2, DCLK2, DCUN1D1, DDIT4L, DGKG, DHX36, DIPK2A, DKK2, DNAJB11, DNAJB14, DNAJB8, DNAJC13, DNAJC19, DPPA2, DPPA4, DRD3, DTX3L, DVL3, DZIP1L, DZIP3, EAF2, ECE2, ECT2, EDNRA, EEF1AKMT4, EEF1AKMT4-ECE2, EEFSEC, EFCAB12, EFCC1, EGF, EHHADH, EIF2A, EIF2B5, EIF4A2, EIF4E, EIF4G1, EIF5A2, ELF2, ELMOD2, ELOVL6, EMCN, ENPEP, EPHB1, EPHB3, ERICH6, ESYT3, ETFDH, ETNPPL, ETV5, EXOSC9, FABP2, FAIM, FAM131A, FAM162A, FAM241A, FAT1, FAT4, FBXO40, FBXW7, FETUB, FGA, FGB, FGF12, FGF2, FGG, FHDC1, FHIP1A, FILIP1L, FNDC3B, FNIP2, FOXL2, FOXL2NB, FREM3, FSTL1, FXR1, GAB1, GAP43, GAR1, GASK1B, GATA2, GATB, GCSAM, GFM1, GHSR, GIMD1, GK5, GLRB, GMNC, GMPS, GNB4, GOLGB1, GOLIM4, GP9, GPR149, GPR15, GPR156, GPR160, GPR171, GPR87, GRAMD1C, GRIA2, GRK7, GSK3B, GSTCD, GTF2E1, GTPBP8, GUCA1C, GUCY1A1, GUCY1B1, GYG1, GYPA, GYPB, GYPE, H1-10, H1-8, H2AZ1, HACD2, HADH, HCLS1, HEG1, HGD, HHIP, HHLA2, HLTF, HMCES, HPS3, HRG, HSPA4L, HSPBAP1, HTR3C, HTR3D, HTR3E, IFT122, IFT57, IFT80, IGF2BP2, IGSF10, IGSF11, IL12A, IL15, IL1RAP, IL2, IL20RB, IL21, ILDR1, IMPG2, INPP4B, INTS12, INTU, IQCB1, IQCJ, IQCJ-SCHIP1, IQCM, ISY1, ISY1-RAB43, ITGB5, JADE1, KALRN, KBTBD12, KCNAB1, KCNMB2, KCNMB3, KLF15, KLHL24, KLHL6, KNG1, KPNA1, KPNA4, KY, LAMP3, LAMTOR3, LARP1B, LARP7, LEF1, LEKR1, LIPH, LNP1, LPP, LRAT, LRBA, LRIT3, LRRC31, LRRC34, LRRC58, LRRIQ4, LSAMP, LSM6, LXN, MAB21L2, MAD2L1, MAGEF1, MAML3, MANBA, MAP3K13, MAP6D1, MAP9, MASP1, MB21D2, MBD4, MBNL1, MCCC1, MCF2L2, MCM2, MCUB, MECOM, MED12L, METAP1, METTL14, MFN1, MFSD1, MFSD8, MGARP, MGAT4D, MGLL, MGST2, MINDY4B, MISO1, MIX23, MLF1, MMAA, MME, MND1, MORC1, MRAS, MRPL3, MRPL47, MRPS22, MSL2, MTNR1A, MTTP, MUC13, MUC16, MYH15, MYLK, MYNN, MYOZ2, NAA15, NAA50, NAALADL2, NCEH1, NCK1, NDNF, NDST3, NDST4, NDUFB4, NDUFB5, NDUFC1, NECTIN3, NEK11, NEUROG2, NFKB1, NFKBIZ, NIT2, NLGN1, NMD3, NME9, NMNAT3, NOAZFP, NOCT, NPHP3, NPNT, NPY2R, NR1I2, NR3C2, NUDT16, NUDT6, NXPE3, OPA1, OR5K2, OSBPL11, OSTC, OSTN, OTOL1, OTUD4, P2RY1, P2RY12, P2RY13, P2RY14, P3H2, PABPC4L, PAPSS1, PAQR9, PARL, PARP14, PARP15, PARP9, PCCB, PCDH10, PCDH18, PCNP, PCOLCE2, PDCD10, PDE5A, PDGFC, PDHA2, PDIA5, PEX5L, PFN2, PGRMC2, PHC3, PHLDB2, PIK3CA, PIK3CB, PIK3R4, PITX2, PLA1A, PLA2G12A, PLAAT1, PLCH1, PLCXD2, PLD1, PLK4, PLOD2, PLRG1, PLS1, PLSCR1, PLSCR2, PLSCR4, PLSCR5, PLXNA1, PLXND1, PODXL2, POGLUT1, POLQ, POLR2H, POPDC2, POU4F2, PPA2, PPID, PPM1L, PPP2R3A, PPP3CA, PRDM5, PRH1, PRH1-TAS2R14, PRKCI, PRMT9, PRR20G, PRR23A, PRR23B, PRR23C, PRR23E, PRR5-ARHGAP8, PRSS12, PRSS48, PSMD2, PTX3, PXYLP1, PYDC2, QRFPR, QTRT2, RAB33B, RAB43, RAB6B, RAB7A, RABL3, RAP1GDS1, RAP2B, RAPGEF2, RARRES1, RASA2, RBM46, RBP1, RBP2, REELD1, RETNLB, RFC4, RHO, RMP64, RNF13, RNF150, RNF175, RNF7, ROBO1, ROPN1, ROPN1B, RPL22L1, RPL24, RPL34, RPL39L, RPN1, RPS3A, RRH, RSRC1, RTP1, RTP2, RTP4, RUVBL1, RXFP1, RYK, SAMD7, SCHIP1, SCLT1, SCOC, SEC22A, SEC24B, SEC24D, SEC61A1, SEC62, SELENOT, SEMA5B, SENP2, SENP7, SERP1, SERPINI1, SERPINI2, SETD7, SFRP2, SGMS2, SH3D19, SHOX2, SI, SIAH2, SIDT1, SKIL, SLC10A7, SLC12A8, SLC15A2, SLC25A31, SLC25A36, SLC2A2, SLC33A1, SLC35A5, SLC35G2, SLC39A8, SLC41A3, SLC49A4, SLC7A11, SLC7A14, SLC9A9, SLC9B1, SLC9B2, SLC9C1, SLCO2A1, SLITRK3, SMAD1, SMARCA5, SMC4, SMIM43, SNX4, SOX14, SOX2, SPATA16, SPICE1, SPMIP2, SPRY1, SPSB4, SPTSSB, SRPRB, SSR3, SST, ST3GAL6, ST6GAL1, STAG1, STPG2, STRIT1, STXBP5L, SUCNR1, SYNPO2, TACR3, TAGLN3, TAS2R43, TBC1D23, TBC1D9, TBCCD1, TBCK, TBL1XR1, TCF25, TDO2, TET2, TEX55, TF, TFDP2, TFG, THPO, TIFA, TIGD4, TIGIT, TIMMDC1, TIPARP, TLR2, TM4SF1, TM4SF18, TM4SF4, TMCC1, TMEM108, TMEM131L, TMEM144, TMEM154, TMEM184C, TMEM207, TMEM212, TMEM39A, TMEM41A, TMEM45A, TMPRSS7, TNFSF10, TNIK, TNIP3, TNRC6B, TOMM70, TOPBP1, TP63, TPRA1, TPRG1, TRA2B, TRAM1L1, TRAT1, TRH, TRIM2, TRIM42, TRIM59, TRMT10A, TRMT10C, TRPC1, TRPC3, TSC22D2, TSPAN5, TTC14, TTC29, TXNRD3, U2SURP, UBA5, UBE2D3, UCP1, UGT8, UMPS, UNC5C, UPK1B, UROC1, USF3, USP13, USP38, USP53, UTS2B, VEPH1, VPS8, VWA5B2, WDR49, WDR5B, WWTR1, XRN1, YEATS2, ZBBX, ZBED2, ZBTB11, ZBTB20, ZBTB38, ZDHHC23, ZGRF1, ZIC1, ZIC4, ZMAT3, ZNF148, ZNF639, ZNF80, ZNF827, ZPLD1, ZXDC
Column: BJD-186-997-s001.xlsx-Deletion-SV_gene
Caption: or interchromosomal translocation; the gene list corresponding to each SV is presented in Table **S6**  Table S6 Gene list corresponding to each structure variant  Click here for additional data file

Genes (1356): AANAT, ABAT, ABCA5, ABCA6, ABCC4, ABCG2, ABHD2, ABL1, ABLIM1, ABR, ACACA, ACBD4, ACOX1, ACOXL, ACSL1, ACTR3C, ADAD1, ADAM10, ADAM18, ADAM9, ADAMTS17, ADAMTSL1, ADAP2, ADCY6, ADGB, ADGRB3, ADGRF5, ADGRG2, ADGRL3, ADIPOR2, ADK, ADTRP, AFF3, AGAP3, AGBL1, AGMO, AGO2, AGPAT4, AGPS, AGTPBP1, AIFM3, AKAP1, AKAP11, AKAP13, AKAP14, AKAP3, AKAP6, AKT2, ALKBH1, AMBRA1, AMER2, ANGPT1, ANK2, ANK3, ANKFN1, ANKRD12, ANKRD2, ANKRD30B, ANKRD54, ANKS1B, ANO3, ANPEP, ANTXR1, AOAH, AOPEP, AP1B1, AP1M1, APBA1, APBB1IP, APCDD1L, APOBEC3A_B, APOL3, AQR, AR, ARB2A, ARHGAP12, ARHGAP19, ARHGAP22, ARHGAP23, ARHGAP42, ARHGAP5, ARHGAP6, ARHGEF15, ARHGEF28, ARID2, ARID5B, ARK2N, ARL15, ARNT2, ARPIN, ARPIN-AP3S2, ARSB, ARSG, AS3MT, ASAP1, ASB10, ASCC3, ASIC2, ASL, ASPSCR1, ASTN2, ATG14, ATG16L2, ATG2B, ATL1, ATP5F1A, ATP6V1A, ATP6V1E1, ATP8B1, ATRNL1, ATXN1, AUTS2, AXIN1, B3GNT4, B4GALNT3, B4GALT5, BAIAP2, BAIAP2L2, BAZ2A, BBX, BCAS3, BCKDHB, BCO1, BDNF, BEND3, BGN, BID, BLNK, BLTP3A, BMP1, BMPR1B, BNC2, BORCS5, BPIFC, BRAF, BRCA2, BRIP1, BRWD1, BTBD9, BTD, C16orf96, C1QTNF6, C5, CA10, CA11, CABIN1, CACNA1A, CACNA1C, CACNA2D1, CACNA2D4, CACNB2, CACNG2, CADM1, CADM2, CADPS2, CALR, CAMK2B, CAMK4, CAMKK2, CAP2, CAPN5, CAPS2, CARMIL1, CARNMT1, CASK, CASP7, CAV2, CBFB, CBX3, CBX6, CBX7, CCBE1, CCDC146, CCDC172, CCDC192, CCDC40, CCDC47, CCDC60, CCDC66, CCDC7, CCDC73, CCDC85A, CCDC85C, CCDC88C, CCDC92B, CCL22, CCM2L, CCND3, CCNDBP1, CCPG1, CCSER1, CD109, CD300LB, CD3E, CDC42SE2, CDCA2, CDH12, CDH13, CDH16, CDH17, CDH18, CDH20, CDH23, CDH5, CDH7, CDH8, CDIN1, CDK14, CDK19, CDK8, CDKAL1, CDKL5, CDT1, CDYL2, CECR2, CENPW, CEP112, CEP128, CEP85L, CEP95, CES5A, CFAP251, CFAP299, CFAP54, CFAP99, CHCHD6, CHD1, CHD2, CHD4, CHD9, CHIC1, CHMP4B, CHN2, CHODL, CHRNB1, CHSY3, CLASP2, CLCN7, CLEC16A, CLIC5, CLIP1, CLMP, CLPB, CLTCL1, CLTRN, CLVS1, CLYBL, CMIP, CMTM4, CMTM8, CNBD1, CNBD2, CNKSR2, CNNM1, CNNM2, CNTN1, CNTN4, CNTN5, CNTNAP2, CNTNAP4, COA1, COG5, COG7, COL14A1, COL18A1, COL1A1, COL21A1, COL25A1, COL4A1, COL4A5, COMT, COPS3, COPS7B, COX10, COX5A, COX7A2, CPD, CPEB1, CPEB3, CPNE5, CPNE8, CPQ, CPSF2, CPSF3, CRADD, CREB5, CRTAC1, CRTC1, CRTC3, CSE1L, CSMD1, CSMD3, CSPP1, CSTF3, CTBP2, CTNNA2, CTNNA3, CTU1, CUBN, CUL1, CUX1, CXorf58, CYB5B, CYLC1, CYP19A1, CYP3A7-CYP3A51P, CYP46A1, CYRIB, CYTL1, DAAM1, DAB2IP, DACH1, DACH2, DAGLA, DBF4, DBF4B, DCAF7, DCC, DCDC1, DCP2, DDA1, DDX10, DDX17, DDX6, DEFB118, DENND5A, DENND5B, DEPDC5, DEPTOR, DERA, DGCR8, DGKI, DGLUCY, DHRS4L2, DHRS7B, DHX40, DIAPH2, DIAPH3, DIP2B, DIS3, DLEU7, DLG2, DLGAP1, DLGAP2, DLGAP4, DMD, DMWD, DNAAF11, DNAAF9, DNAH11, DNAH2, DNAH3, DNAH5, DNAH8, DNAJB12, DNAJC1, DNAJC25, DNAJC25-GNG10, DNAJC3, DNAL4, DNHD1, DNM1L, DOCK1, DOCK4, DOCK9, DOK6, DPP6, DPY19L2, DPY19L4, DRC4, DRP2, DSCAM, DSCAML1, DTNA, DUSP16, DUSP18, DUSP29, DYDC1, DYM, DYNC2H1, DZIP1, EDC4, EDN1, EEFSEC, EEPD1, EFCAB5, EFCAB6, EHMT1, EID1, EIF2S1, EIF3L, EIF4E2, EIF4ENIF1, ELFN2, ENOX1, ENTHD1, ENTREP2, EP300, EPB41L4A, EPB41L4B, EPHA6, EPM2A, EPSTI1, ERBIN, ERC1, ERC2, ERGIC3, ERLIN2, ERO1A, ERP44, ESCO2, ETHE1, ETS1, EVL, EXOC4, EXOSC7, EXTL3, EYA1, EYA4, EYS, F13A1, F2RL2, FAAH2, FABP12, FADS2, FAM120C, FAM13B, FAM174B, FAM193A, FAM227A, FANCB, FBLN1, FBXL17, FBXL20, FBXL7, FBXO36, FBXW8, FCHO2, FECH, FER, FGF14, FGFR2, FILIP1, FKRP, FKTN, FLT1, FLT3, FMN1, FMNL1, FNBP1, FNBP4, FOCAD, FOXK1, FOXK2, FOXP1, FREM2, FRMD4A, FRMPD4, FSTL5, FTO, GAB1, GABRA5, GABRB3, GABRG3, GAD2, GALNT10, GALNT17, GALNT18, GAMT, GAN, GARS1, GATM, GBE1, GBF1, GCAT, GCK, GCN1, GCOM1, GDF5, GEMIN5, GGA1, GGT6, GHR, GLA, GLCE, GLDN, GLIPR1L1, GLRA2, GLYAT, GMDS, GNA12, GNAQ, GNB1L, GPAM, GPAT3, GPC5, GPC6, GPHN, GPM6A, GPR143, GPR19, GRAMD1C, GRAMD2A, GRAMD4, GREB1L, GRIA3, GRID1, GRID2, GRIK2, GRIN3B, GRIP1, GRK3, GRM1, GRM8, GRPR, GSDMB, GSG1L, GSTP1, GTF2F2, GTPBP1, GUCY1A2, H3C7, HAAO, HACD3, HACE1, HCN1, HDAC2, HDAC3, HDAC7, HDAC8, HDAC9, HDHD5, HDLBP, HDX, HECA, HECTD1, HECW1, HERC2, HERPUD1, HEXD, HIP1, HIRA, HK1, HLCS, HMBOX1, HMGXB4, HORMAD2, HPS6, HPSE2, HS3ST1, HS3ST4, HS6ST2, HS6ST3, HSD11B1L, HSD17B12, HSD17B2, HSF2BP, HSPA12A, HTR2C, HTT, HYDIN, IDO1, IFT88, IGF1R, IKZF1, IL1RAPL1, IL1RAPL2, IL33, IMMP2L, INCA1, INF2, INO80, INPP4B, INPP5F, INPP5K, INSR, INTS9, IPCEF1, IPMK, IPO11, IPO5, IQCB1, IQCH, IQCK, IQGAP2, ISX, ITCH, ITGAE, ITGB3, ITPA, ITPK1, ITPKC, ITSN2, JADE3, JAM2, JAZF1, JDP2, KANK3, KANSL1L, KAT7, KBTBD6, KCNB2, KCNC1, KCNIP4, KCNJ16, KCNJ6, KCNK18, KCNK5, KCNMA1, KCNMB2, KCNMB4, KCNN2, KCP, KCTD16, KCTD17, KDM4C, KDM6A, KDM7A, KDSR, KHDRBS2, KIAA0753, KIAA1217, KIAA1328, KIAA1549, KIAA1549L, KIAA1671, KIAA1958, KIRREL3, KLB, KLC1, KLF8, KLHL1, KLHL2, KLRG1, KMT2D, KMT5A, KRABD4, KREMEN1, KSR2, KTN1, L2HGDH, L3MBTL2, L3MBTL4, LAMA1, LAMA2, LARGE1, LARP1B, LCMT1, LCP2, LDLRAD3, LDLRAD4, LETM2, LHFPL6, LHFPL7, LIMA1, LIMK2, LIMS1, LINC02210-CRHR1, LINGO2, LINGO3, LITAF, LIX1, LMO7, LOC100533997, LPAR1, LRCH2, LRFN5, LRMDA, LRP1B, LRRC28, LRRC49, LRRC4C, LRRC69, LRRIQ1, LRRTM3, LSAMP, LTN1, LUZP2, LZTFL1, LZTR1, LZTS1, MACROD2, MAFF, MAGED1, MAGI2, MALRD1, MAML2, MAOB, MAP2K6, MAP6, MAPK8IP3, MARCHF10, MAVS, MBLAC2, MCF2L, MCF2L2, MCTS1, MED15, MED27, MEF2C, MEGF11, MEIS3, MEX3C, MFSD6L, MGAT3, MGAT5B, MICAL3, MID1, MIER2, MINAR1, MINDY2, MKKS, MKLN1, MLKL, MLLT3, MMAA, MME, MMP24, MMP24-AS1-EDEM2, MMP28, MN1, MOB3B, MOSMO, MOV10L1, MOXD1, MRAS, MRPL48, MRPS27, MRTFA, MRTFB, MS4A10, MSI2, MSRB2, MTBP, MTHFSD, MTMR3, MTUS2, MUC19, MUSK, MYBBP1A, MYBPC1, MYCBP2, MYH11, MYH9, MYO18B, MYO1D, MYO3A, MYO3B, MYO5A, MYO7A, MYO9A, MYT1L, MYZAP, NAA40, NAALADL2, NALCN, NANOG, NAP1L1, NAV2, NBEA, NCAM2, NCAPD3, NCKAP1L, NCOA2, NCS1, NDEL1, NDRG3, NDST3, NDUFA5, NDUFA9, NDUFAF2, NDUFAF6, NDUFV3, NEBL, NECTIN1, NEDD4L, NEK11, NELL1, NELL2, NET1, NEURL1, NEURL1B, NEURL4, NF1, NF2, NHS, NHSL2, NID2, NIPBL, NIPSNAP2, NKD1, NKRF, NLRC5, NOL4L, NOX5, NPAS3, NPC1, NPHP1, NRG1, NRG2, NRG3, NRXN3, NSD1, NSMCE2, NT5DC1, NTM, NTN1, NTRK3, NUBPL, NUP153, NUP98, NXN, NXPH1, OAT, OCA2, OLFM2, OLFM4, OLFML1, OLFML2A, OPCML, OPRM1, OSBP2, OSBPL1A, OSBPL3, OTOGL, OXCT1, OXR1, PACS1, PACSIN2, PAH, PAK3, PALS1, PANK1, PAQR5, PARD3, PARPBP, PARVA, PBX4, PCCA, PCDH11X, PCDH15, PCDH9, PCED1B, PCYT1B, PDE10A, PDE1C, PDE4D, PDE6G, PDE7B, PDE8A, PDGFB, PDGFC, PDIA5, PDXDC1, PES1, PFKP, PGAP1, PHACTR1, PHKA1, PHKB, PI4KA, PIBF1, PIEZO1, PIGU, PIK3AP1, PIK3C2A, PIK3C2G, PIK3R6, PIP4K2A, PIR, PISD, PITPNB, PITPNM2, PIWIL3, PKHD1, PLA2G4C, PLA2G4E, PLA2G6, PLB1, PLCB1, PLCB2, PLCXD3, PLEK2, PLEKHA3, PLGRKT, PLPPR1, PLXDC1, PLXDC2, POFUT1, POFUT2, POGLUT3, POLA1, POLE2, POLN, POLR2F, POLR3B, POTEA, POU6F2, PPARGC1A, PPEF1, PPFIA2, PPP2R2A, PRDM6, PRH1, PRH1-TAS2R14, PRIM1, PRKCA, PRKCQ, PRKG1, PRKN, PRPSAP1, PRR14L, PRR5L, PRRG1, PRSS3, PRSS55, PRUNE2, PSCA, PSIP1, PSMD12, PSMF1, PTCHD4, PTGR1, PTK2, PTPDC1, PTPN13, PTPN4, PTPN9, PTPRD, PTPRT, PUS7L, PVALB, PVR, PYGO1, QNG1, R3HDM2, RAB21, RAB2A, RAB31, RAB3C, RAB6B, RACGAP1, RAD51C, RAD54B, RALGAPA2, RALGPS1, RALYL, RAP1GAP2, RAPGEF2, RARB, RASL10B, RASSF8, RBBP8, RBFOX2, RBFOX3, RBL1, RBM6, RBMS1, RBPMS, REDIC1, REPS2, RFC3, RFC4, RFTN1, RFX3, RFX4, RGS7BP, RGS9, RHPN2, RILPL1, RIMKLB, RIMS1, RIT2, RNF150, RNF157, RNF17, RNF170, RNF216, RNF5, ROPN1B, RPAP1, RPH3A, RPL36A-HNRNPH2, RPS6KA2, RPTOR, RRN3, RSPH9, RTCB, RTEL1, RTL10, RTL4, RTN3, RTN4IP1, RTN4R, RUNX1, RYK, RYR3, S1PR2, SAMD12, SARS2, SAV1, SBF2, SBNO1, SCAMP5, SCML4, SCN2B, SDCBP, SDF2, SDK1, SEC14L3, SEC14L5, SEC14L6, SEC23B, SEMA3E, SEMA4B, SEMA6D, SENP7, SEPTIN5, SEPTIN9, SERGEF, SERHL2, SERINC5, SERPINB6, SERPINE1, SETD3, SETDB2, SETDB2-PHF11, SETX, SEZ6L, SFI1, SFT2D1, SGCD, SGCE, SGCZ, SGK1, SH2D4A, SH3GL2, SH3TC2, SHC4, SHISA6, SHLD1, SHOC1, SHPRH, SHTN1, SIGLEC15, SIM2, SINHCAF, SIPA1L1, SKA3, SKAP1, SLC14A2, SLC15A5, SLC16A8, SLC22A23, SLC25A13, SLC25A17, SLC25A18, SLC25A19, SLC25A21, SLC25A31, SLC25A48, SLC26A8, SLC2A13, SLC30A8, SLC33A1, SLC35E4, SLC35F1, SLC35F4, SLC35H1, SLC36A4, SLC37A3, SLC39A11, SLC45A4, SLC5A11, SLC7A14, SLC9A7, SLC9A9, SLCO1A2, SLCO1B3-SLCO1B7, SLCO3A1, SLCO6A1, SLK, SMARCA1, SMC1A, SMIM10L2B, SMIM19, SMIM41, SMOX, SMURF1, SNAP29, SNRK, SNTB1, SNTG1, SNTG2, SNX11, SNX13, SNX16, SNX18, SNX25, SNX32, SNX6, SORBS1, SORCS3, SORL1, SOX30, SOX6, SP2, SPAG9, SPATS2, SPECC1, SPG21, SPIDR, SPTBN5, SREK1IP1, SRFBP1, SRGAP1, SSC5D, SSH2, ST18, ST7, ST8SIA5, STAB2, STARD13, STK10, STK3, STK31, STK4, STRBP, STRN3, STX2, STX3, STX8, STXBP4, SUGCT, SULF1, SULF2, SUN2, SUPT16H, SV2B, SVIL, SWAP70, SYN3, SYT1, SYT10, SYT17, TADA2A, TAF1, TAFA5, TANC1, TANGO6, TAOK1, TASOR2, TASP1, TBC1D1, TBC1D10A, TBC1D16, TBC1D2, TBC1D22A, TBC1D2B, TBC1D30, TBC1D32, TBC1D3F, TBC1D3L, TBCD, TBL1X, TBX5, TBXAS1, TCEA1, TCERG1L, TCF3, TCF4, TCN2, TDRD3, TEKT1, TEKT3, TENM2, TENM4, TET1, TEX14, TEX2, TGM6, THEMIS, THSD4, THTPA, TIAM1, TIMM44, TIMP2, TK1, TLE2, TLE4, TLK2, TMC1, TMC2, TMCC3, TMEM121B, TMEM132B, TMEM132C, TMEM184B, TMEM200A, TMEM209, TMEM238L, TMEM245, TMPRSS12, TMTC1, TMTC2, TMTC3, TMTC4, TNFAIP8, TNFRSF10B, TNFSF11, TNRC6B, TNS4, TOP1, TP63, TPCN1, TPH2, TPTE2, TPTEP2-CSNK1E, TPX2, TRAPPC9, TRIM37, TRIM44, TRIM50, TRIM9, TRIOBP, TRIP10, TRPC6, TRPM1, TSHZ2, TSPAN12, TSPAN16, TSPAN18, TSPAN7, TSPAN9, TSPOAP1, TTC28, TTC3, TTC39B, TTLL5, TUBB3, TUBGCP4, TUBGCP5, TUG1, TUSC3, TUT7, TVP23A, TXNDC11, TXNDC15, UACA, UBB, UBD, UBE2E2, UBE2G1, UBE2Q2, UBR1, UBXN2B, UGGT2, UGT2A1, UGT2A2, UGT8, UIMC1, ULK4, UNC119, UNC79, UROS, USP30, USP31, USP46, USP50, USPL1, UST, UTRN, VAT1L, VCL, VEGFD, VEZF1, VGLL4, VIRMA, VKORC1L1, VPS13B, VPS26A, VPS33A, VPS53, VSTM1, VSTM2A, VTI1A, VWA8, VWC2, VWF, WASF3, WBP2NL, WDFY2, WDR45B, WDR70, WDR72, WDR81, WFIKKN2, WNK3, WNT9B, WT1, WWC2, WWOX, XKR6, XPO4, XPO7, XYLT1, YES1, YJEFN3, YPEL2, YWHAH, ZBED3, ZBTB1, ZBTB10, ZBTB16, ZBTB44, ZBTB7C, ZC4H2, ZDHHC1, ZDHHC15, ZEB1, ZFAND3, ZFAT, ZFHX2, ZGLP1, ZMAT4, ZMYND8, ZNF100, ZNF180, ZNF222, ZNF254, ZNF275, ZNF283, ZNF34, ZNF407, ZNF408, ZNF423, ZNF48, ZNF483, ZNF503, ZNF516, ZNF529, ZNF540, ZNF571, ZNF584, ZNF606, ZNF609, ZNF652, ZNF664-RFLNA, ZNF674, ZNF81, ZNF85, ZNF90, ZNF93, ZNRF3, ZPBP, ZSCAN12
Column: BJD-186-997-s001.xlsx-Translocation-SV_gene
Caption: or interchromosomal translocation; the gene list corresponding to each SV is presented in Table **S6**  Table S6 Gene list corresponding to each structure variant  Click here for additional data file

Paper: PMC9325047 (part 2 of 2)
